Paper: PMC4097306
Gene lists read by software from the paper's tables and supplementary files (Rummagene). Names were converted to human gene symbols, whatever the organism studied; row order is not kept.

Column: v1.xml-Table_2-Gene
Genes (22): ADIPOQ AKT1 ALOX12 ALOX15 ALOX15B BMP2 CGA CXCL8 CXCR4 CYP19A1 ERG FASN IL1B IL6 NFKB1 PIK3C3 PIK3CA PIK3R1 PLA2G2A TGFB1 TIMP3 TNF
